Paper: PMC9636669
Source: Rummagene, which extracts columns of genes from supplementary tables. Genes are given as human symbols even where the study used another organism, and not in the table's order.

Column: 12913_2022_Article_8725.nxml--ID
Caption: participating agency and 10 clinicians (five from each participating agency) consented to participate. Table **4**  Socio-demographic characteristics of focus group/interview participants (n = 12)C1C2C3C4C5C6C7C8C9C10A1A2
Genes (8): C12orf57 C2 C3 C4A C5 C6 C7 C9
